Paper: PMC4057613
Source: Rummagene, which extracts columns of genes from supplementary tables. Genes are given as human symbols even where the study used another organism, and not in the table's order.

Column: 1471-2407-14-386.nxml--Gene_symbol
Caption: primers used to amplify ENPEP and the four housekeeping genes are shown in Table **1**  Sequences for forward and reverse primers of the indicated target genes and the size expected for each PCR-amplified productENPEPACTBSDHATBPPPIA
Genes (5): ACTB, SDHA, PPIA, TBP, ENPEP
